Paper: PMC12706744
Source: Rummagene, which extracts columns of genes from supplementary tables. Genes are given as human symbols even where the study used another organism, and not in the table's order.

Column: NIHMS2121238-supplement-Table_S1.xlsx-Sheet1-Supplemental_Table_S1_Identifying_VSD_training_and_non-training_genes; NIHMS2121238-supplement-Table_S3.xlsx-Sheet1-Supplemental_Table_S3_VSD-specific_rank_annotations_scores_for_OFC_training_and_OFC_non-training_genes; NIHMS2121238-supplement-Table_S4.xlsx-Sheet1-Supplemental_Table_S4_VSD-specific_rank_annotations_scores_for_various_gene_sets
Genes (43): SHOC2 SALL4 CRELD1 SOS1 CHD7 NIPBL NOTCH2 GATA6 ACVR1 MEIS2 ZIC3 NOTCH1 MID1 TBX1 NSD1 NKX2-5 EVC2 HRAS SMAD2 FBN1 MYH6 CITED2 TBX5 SH3PXD2B MYBPC3 SALL1 ZEB2 ACTC1 PTPN11 ROR2 GATA4 PITX2 B3GLCT JAG1 IRX4 BCOR TBX3 KMT2D PLD1 NR2F2 EVC GPC3 KRAS

Column: NIHMS2121238-supplement-Table_S1.xlsx-Sheet1-Unnamed_1
Genes (60): LBR PLCB2 PTPN11 MYH7 DNAI1 NFATC1 CHD7 SCN5A SMAD2 SOS1 TNNI3 NR2F2 MID1 SALL4 SALL1 SH3PXD2B FBN1 MYH6 NF1 DVL1 HRAS CACNA1D MESP1 NSD1 ROR2 TFAP2B NIPBL NKX2-5 EVC GPC3 PLD1 TBX5 TBX1 HEY2 NOTCH1 GATA4 CACNA1F MKRN2 KMT2D CACNA1S WNT5A FOXL2 B3GLCT ZIC3 JAG1 GATA6 TBX3 MYBPC3 MEIS2 SHOC2 FGFR3 B3GAT3 ZEB2 PITX2 BCOR ACTC1 NOTCH2 DNAH5 KRAS KMT2A

Column: NIHMS2121238-supplement-Table_S1.xlsx-Sheet1-Unnamed_2
Genes (15): ISL1 IRX4 SALL4 NKX2-5 GATA4 CITED2 NR2F2 GATA6 CRELD1 GDF3 ACVR1 TBX5 TBX20 HAND1 CRIPTO

Column: NIHMS2121238-supplement-Table_S1.xlsx-Sheet1-Unnamed_3
Genes (15): NOS3 NKX2-5 CITED2 ACTC1 TBX2 TBX1 MYBPC3 TBX5 MYH6 GATA4 NOTCH1 TBX6 TLL1 IRX4 PITX2

Column: NIHMS2121238-supplement-Table_S1.xlsx-Sheet1-Unnamed_4
Genes (56): ARCN1 PLD1 TBX3 TBX1 EGFR NIPBL GPC6 GDF1 CHD7 PALB2 SOS1 HRAS PTPN11 SH3PXD2B DDX11 SALL4 TMEM260 ZEB2 MEIS2 UBE3B FANCI NSD1 NAA10 BCOR GATA5 MID1 CACNA1C KMT2D EVC B3GLCT GATA6 FBN1 KAT6B FGFR1 DYNC2I1 NR2F2 SHOC2 NOTCH2 TBX5 TTN GATA4 IGF1R CRELD1 KRAS TRAIP DOHH NOTCH1 NKX2-5 SALL1 GPC3 JAG1 ROR2 ZIC3 SMAD2 CITED2 MED13L

Column: NIHMS2121238-supplement-Table_S1.xlsx-Sheet1-Unnamed_5
Genes (49): TTN GPC6 NF1 NFATC1 DNAI1 IGF1R CACNA1S FOXL2 MKRN2 TRAIP HAND1 DDX11 ISL1 MESP1 GATA5 CRIPTO CACNA1D CACNA1F KAT6B DYNC2I1 FANCI B3GAT3 NOS3 PALB2 MYH7 NAA10 KMT2A TLL1 DNAH5 DVL1 UBE3B HEY2 LBR DOHH FGFR3 MED13L GDF3 FGFR1 TBX20 TBX2 SCN5A GDF1 TBX6 WNT5A PLCB2 TMEM260 EGFR TFAP2B TNNI3

Column: NIHMS2121238-supplement-Table_S3.xlsx-Sheet1-Unnamed_3
Genes (50): FOXL2 MKRN2 SCN5A NFATC1 WNT5A KMT2A DNAH5 GATA5 IGF1R TRAIP DOHH GPC6 CACNA1F PALB2 TBX6 TBX20 HAND1 MYH7 NF1 ISL1 MESP1 TMEM260 GDF3 FANCI HEY2 B3GAT3 PLCB2 TFAP2B CACNA1S TTN TLL1 NOS3 UBE3B DVL1 MED13L FGFR1 CRIPTO CACNA1D DYNC2I1 FGFR3 DDX11 NAA10 DNAI1 EGFR TNNI3 CACNA1C GDF1 TBX2 KAT6B LBR

Column: NIHMS2121238-supplement-Table_S4.xlsx-Sheet1-Unnamed_3
Genes (108): SIX3 OTX2 FKRP SMCHD1 FKTN RERE MAF TCTN2 BMP7 KIF7 SMOC1 SMO HCCS PORCN PHGDH SIX6 FREM2 MKS1 ALDH1A3 MAPRE2 DAG1 SRD5A3 PITX3 CRYAA CRIM1 ERCC2 COL4A1 HHAT INPP5E PXDN TCOF1 STRA6 FANCL ABCB6 MITF IGBP1 RAB3GAP2 YAP1 MAB21L2 IPO13 TUBB NHS LRP5 FRAS1 FAM111A LRP2 ERCC6 OLFM2 HMGB3 SEMA3E ALX1 MFRP SHH TMX3 PAX6 SOX10 SOX2 FNBP4 COX7B KIF11 RAX TBC1D20 RPGRIP1L RAB3GAP1 ACTG1 TMEM98 GDF6 RAB18 GJA8 POMT2 HMX1 RBP4 EP300 FANCD2 VSX2 HDAC6 CRYBA4 CC2D2A TMEM216 GLI2 PAX2 BMP4 PRSS56 TFAP2A FOXE3 SNX3 B3GALNT2 SALL2 NDUFB11 POMGNT1 DOCK6 ACTB POMT1 TMEM67 GJA1 PQBP1 NDP CSPP1 FREM1 VAX1 SLC25A24 PDE6D FOXC1 ATOH7 CEP290 PTCH1 ERCC5 RARB

Column: NIHMS2121238-supplement-Table_S4.xlsx-Sheet1-Unnamed_6
Genes (82): MEF2C DHFR ARX CDKL5 CHRNA7 KCNA1 MECP2 KCTD7 SCN9A SLC9A6 KCNQ2 GABRB3 STXBP1 CNTNAP2 DCX ATP6AP2 GRIN2A SRPX2 PAFAH1B1 ST3GAL5 EFHC1 CACNB4 TCF4 POLG TBC1D24 CHRNA4 SCARB2 LGI1 GABRD PNKP KCNJ11 CHRNA3 IL10 KCNJ3 ATP1A2 CACNA1A SLC2A1 CHRNA2 RELN PHF6 CLN8 GJB2 ATN1 SLC1A3 KCNMB3 CHRNB2 PRNP MAOA SYN1 CACNA1H EPM2A ARHGEF9 PRICKLE2 CASR STRADA GABRA1 SLC25A22 SLC6A8 ADGRV1 ABCC8 GABRG2 CSTB FLNA SCN1A SLC9A9 SYP CLCN2 KCNJ10 PDYN PRICKLE1 ALDH7A1 SCN2A KCNMA1 SCN1B ADGRG1 HCN2 FOLR1 NHLRC1 KCNQ3 EMX2 PCDH19 D2HGDH

Column: NIHMS2121238-supplement-Table_S4.xlsx-Sheet1-Unnamed_9; NIHMS2121238-supplement-Table_S8.xlsx-Sheet1-Unnamed_9
Genes (363): OR52R1 OR5AR1 OR5M10 OR5H1 OR1G1 OR2L8 OR51V1 OR4L1 OR52I2 OR5P3 OR11A1 OR51Q1 OR51E1 OR13F1 OR10G8 OR4C16 OR11H2 OR6K6 OR2T35 OR5D16 OR10H2 OR5AC2 OR9Q2 OR2T27 OR52E4 OR2T12 OR13C8 OR5I1 OR2AG1 OR8J1 OR9A4 OR9G1 OR52A1 OR1E1 OR5H15 OR51D1 OR4C46 OR2A12 OR2AT4 OR2T6 OR4C45 OR51M1 OR13H1 OR52W1 OR2L2 OR5T3 OR4C12 OR4D9 OR7A5 OR3A3 OR5M8 OR6C3 OR6C68 OR6B2 OR2M5 OR51A4 OR2T29 OR7A10 OR52E2 OR56A4 OR13D1 OR2T4 OR3A2 OR4F17 OR8D2 OR4A47 OR8U1 OR5T1 OR10H5 OR1E2 OR1C1 OR5H6 OR10S1 OR2S2 OR52M1 OR4C15 OR14I1 OR10A2 OR10P1 OR2J2 OR4K5 OR4F5 OR7G1 OR6K3 OR2V2 OR1S2 OR1S1 OR52K2 OR4X2 OR10H1 OR2K2 OR4P4 OR2G3 OR10A5 OR2B11 OR4D11 OR2M3 OR52H1 OR52I1 OR5D13 OR4C3 OR10V1 OR4D6 OR3A1 OR10A4 OR51B2 OR52J3 OR51F2 OR2AE1 OR5M1 OR2H2 OR51B5 OR10AD1 OR56B1 OR8G1 OR4F6 OR1L6 OR8H2 OR2H1 OR2G6 OR4K1 OR5L1 OR4N2 OR2A14 OR4D10 OR4Q3 OR2T8 OR4K14 OR5B2 OR10X1 OR10J5 OR52E8 OR5B21 OR6C65 OR2D2 OR8D4 OR2T33 OR1L3 OR6C75 OR1A1 OR5A1 OR6B3 OR5B3 OR2T10 OR51G1 OR8S1 OR2M2 OR1N1 OR2A4 OR2M4 OR6T1 OR4D1 OR51B4 OR1J1 OR10T2 OR2Y1 OR56A5 OR7G2 OR4C11 OR4D2 OR4D5 OR8I2 OR4F15 OR6Y1 OR10G4 OR4C13 OR51G2 OR56A1 OR1B1 OR5AS1 OR13C5 OR1M1 OR1J4 OR51A7 OR4C6 OR51A2 OR6V1 OR5AU1 OR52N1 OR52L1 OR6C76 OR8H1 OR2C1 OR52B2 OR2W1 OR10K1 OR6S1 OR10G9 OR52B4 OR6N2 OR11H6 OR2L3 OR4K17 OR8K5 OR14A16 OR5AP2 OR8K3 OR56B4 OR7C2 OR7E24 OR5B12 OR10G3 OR2T3 OR2B6 OR6A2 OR8J3 OR9A2 OR1N2 OR1L8 OR2F2 OR51I1 OR2W3 OR6C1 OR13C9 OR8A1 OR4A16 OR56A3 OR6Q1 OR7D2 OR5AN1 OR4M2 OR9I1 OR11H12 OR4S2 OR51E2 OR5M3 OR6P1 OR10H3 OR52B6 OR10W1 OR2J3 OR1F1 OR4K13 OR2A5 OR1Q1 OR6C6 OR2G2 OR1D2 OR52N2 OR8B3 OR1L4 OR51L1 OR8D1 OR13C3 OR5K2 OR1I1 OR6B1 OR52D1 OR8G5 OR5C1 OR2A7 OR2M7 OR2F1 OR4N4 OR51F1 OR5F1 OR4A15 OR1D5 OR10J1 OR4B1 OR4X1 OR2Z1 OR9G4 OR5T2 OR8K1 OR1L1 OR51I2 OR6X1 OR10AG1 OR5A2 OR11L1 OR5K4 OR6C2 OR13G1 OR1J2 OR5H14 OR52N5 OR6C70 OR13C2 OR5K3 OR11G2 OR1D4 OR7A17 OR4E2 OR13A1 OR7G3 OR52N4 OR10Z1 OR9K2 OR2A2 OR8B8 OR7D4 OR4A5 OR51T1 OR52E6 OR8B2 OR10G7 OR2A25 OR8B4 OR5P2 OR10H4 OR4S1 OR5H2 OR5W2 OR11H4 OR6N1 OR5M11 OR2B2 OR52K1 OR13C4 OR8B12 OR10A3 OR1K1 OR2T5 OR10C1 OR2T34 OR52A5 OR5B17 OR10Q1 OR11H1 OR10R2 OR5AK2 OR8U3 OR2AK2 OR6C4 OR5D14 OR4F21 OR2T2 OR4N5 OR12D3 OR4K15 OR2AG2 OR13J1 OR51S1 OR14C36 OR10A6 OR51B6 OR10K2 OR5M9 OR5L2 OR2C3 OR2T1 OR1A2 OR10G2 OR8U8 OR6M1 OR6F1 OR12D2 OR9G9 OR2T11 OR4K2 OR6C74 OR7C1 OR9Q1 OR10A7 OR5K1 OR5J2 OR2D3 OR6K2 OR2L13 OR8H3 OR5D18 OR4M1

Column: NIHMS2121238-supplement-Table_S5.xlsx-Sheet1-Supplemental_Table_S5_Identifying_OFC_training_and_non-training_genes; NIHMS2121238-supplement-Table_S7.xlsx-Sheet1-Supplemental_Table_S7_OFC-specific_rank_annotations_scores_for_OFC_training_and_OFC_non-training_genes; NIHMS2121238-supplement-Table_S8.xlsx-Sheet1-Supplemental_Table_S8_OFC-specific_rank_annotations_scores_for_various_gene_sets
Genes (43): COL2A1 GLI2 FGFR1 NECTIN1 GSTT1 IRF6 TBX22 TFAP2A TWIST1 MAFB CHD7 RIPK4 NIPBL SOX9 FOXE1 TGIF1 TGFBR1 TGFBR2 BCOR SATB2 TP63 BMP2 DHODH WNT3 PHF8 OFD1 COL11A1 RYK GRHL3 KDM6A COL11A2 FGFR2 FLNA SHH MSX1 PTCH1 MID1 BMP4 GLI3 TCOF1 CHRNG TBX1 SIX3

Column: NIHMS2121238-supplement-Table_S5.xlsx-Sheet1-Unnamed_1
Genes (38): SATB2 FGFR2 KDM6A CHRNG TGFBR1 NIPBL PTCH1 GLI2 TWIST1 OFD1 SHH TBX1 MID1 TCOF1 CHD7 RIPK4 COL11A1 DHODH FLNA BCOR COL2A1 PHF8 SIX3 TBX22 FOXE1 CHD1 TFAP2A WNT3 GLI3 MSX1 TGIF1 FGFR1 IRF6 SOX9 TP63 TGFBR2 NECTIN1 COL11A2

Column: NIHMS2121238-supplement-Table_S5.xlsx-Sheet1-Unnamed_2
Genes (14): RYK NTN1 SATB2 TBX22 TFAP2A CLPTM1 FGFR1 BCL3 ABCA4 DLX4 GABRB3 MAFB GSTT1 NECTIN1

Column: NIHMS2121238-supplement-Table_S5.xlsx-Sheet1-Unnamed_3
Genes (22): COL11A2 NME1 GRHL3 FGFR1 KDM6A MAFB WNT3 IRF6 NECTIN3 NME2 GSTT1 ADGRL2 TBX22 NAT2 MAX TGFA DHODH MSX1 RYK COL2A1 BMP2 BMP4

Column: NIHMS2121238-supplement-Table_S5.xlsx-Sheet1-Unnamed_4
Genes (84): COL11A1 FLNA ALX3 FGFR1 BMP4 AMER1 NEK1 OFD1 PPP3CA FGFR2 HNRNPK BMP2 IRF6 B3GLCT MASP1 RIPK4 CHD7 RAD21 POMT1 TMCO1 KMT2D KDM6A PTCH1 SUMO1 RAX TUBB DHODH SIX3 TFAP2A CPLANE1 MAPRE2 CDH1 EIF4A3 ESCO2 YAP1 PHF8 MID1 RSPO2 COL11A2 SOX9 TGDS NECTIN1 STAC3 RPL5 KDM1A SATB2 TGIF1 GLI3 COLEC10 SNRPB GNAI3 TXNL4A TGFBR2 HYAL2 TGFBR1 GLI2 TP63 PGAP3 MED12 BCOR CHRNG FOXE1 TCOF1 MSX1 DHCR7 MBTPS2 TBX1 RAB5IF EPG5 GPC3 NIPBL GRHL3 LRRC32 RIC1 COL2A1 EFTUD2 TWIST1 TBX22 GAD1 SHH DDX59 WNT3 NEDD4L SPECC1L

Column: NIHMS2121238-supplement-Table_S5.xlsx-Sheet1-Unnamed_5; NIHMS2121238-supplement-Table_S7.xlsx-Sheet1-Unnamed_3
Genes (58): KDM1A EFTUD2 TGDS RIC1 NME1 GPC3 DHCR7 YAP1 DLX4 CHD1 PGAP3 BCL3 CPLANE1 NECTIN3 DDX59 SUMO1 SPECC1L GNAI3 NTN1 TUBB SNRPB RAX ADGRL2 HNRNPK NAT2 MED12 NEDD4L TGFA KMT2D TMCO1 PPP3CA GAD1 HYAL2 MAPRE2 RPL5 EPG5 RAB5IF RSPO2 GABRB3 RAD21 COLEC10 MBTPS2 NME2 ALX3 ABCA4 LRRC32 CDH1 B3GLCT ESCO2 MAX NEK1 TXNL4A EIF4A3 POMT1 STAC3 MASP1 AMER1 CLPTM1

Column: NIHMS2121238-supplement-Table_S8.xlsx-Sheet1-Unnamed_3
Genes (110): PRSS56 ABCB6 HHAT NAA10 FOXE3 RAX CRYBA4 ALX1 KIF11 OTX2 MAF PITX3 FKTN SMCHD1 TMEM67 ATOH7 SMG9 RARB YAP1 RBP4 GJA8 ERCC2 SLC25A24 CC2D2A DAG1 TMX3 RAB18 RPGRIP1L FNBP4 HDAC6 SALL2 SRD5A3 ACTG1 TUBB BMP7 HCCS COL4A1 TCTN2 GDF6 IGBP1 HMX1 ERCC5 TMEM98 PAX6 GDF3 PHGDH CRYAA ALDH1A3 PXDN SIX3 MKS1 SOX2 SMO HMGB3 ERCC6 SMOC1 FREM2 NHS SOX10 ZEB2 VAX1 RAB3GAP1 PQBP1 SALL1 TBC1D20 FRAS1 POMT2 EP300 PDE6D FANCL MFRP POMT1 RERE B3GALNT2 LRP2 MAPRE2 FAM111A DOCK6 CSPP1 POMGNT1 CRPPA FOXC1 OLFM2 CRIM1 CEP290 MAB21L2 SALL4 STRA6 PTCH1 GJA1 FREM1 IPO13 RAB3GAP2 KIF7 MITF VSX2 NDUFB11 SNX3 FANCD2 FKRP COX7B INPP5E PAX2 NDP LRP5 TMEM216 PORCN SEMA3E SIX6 ACTB

Column: NIHMS2121238-supplement-Table_S8.xlsx-Sheet1-Unnamed_6
Genes (81): KCNJ3 KCNQ3 RELN PRNP SLC1A3 MEF2C KCNQ2 CNTNAP2 POLG IL10 FOLR1 CLN8 ARX ATN1 MECP2 SLC25A22 SLC9A9 KCNMA1 GABRB3 EFHC1 CASR TCF4 LGI1 SCN1B KCNJ10 STRADA ARHGEF9 CHRNA7 CDKL5 HCN2 ST3GAL5 NHLRC1 PNKP PRICKLE2 GJB2 EPM2A CACNA1A SCN2A CLCN2 CHRNB2 GABRG2 CHRNA4 SLC6A8 ADGRV1 SLC9A6 ADGRG1 GABRA1 SYP GRIN2A DCX PHF6 CACNB4 ALDH7A1 PCDH19 CHRNA2 CACNA1H GABRD SYN1 TBC1D24 PDYN KCNMB3 SCARB2 SLC2A1 CHRNA3 MAOA SRPX2 KCNA1 PAFAH1B1 KCTD7 DHFR KCNJ11 D2HGDH EMX2 CSTB ATP1A2 PRICKLE1 ATP6AP2 SCN9A STXBP1 SCN1A ABCC8
